Paper: PMC8148450
Source: Rummagene, which extracts columns of genes from supplementary tables. Genes are given as human symbols even where the study used another organism, and not in the table's order.

Column: aging-13-203039-s004.xlsx-upstream_analysis-Supplementary_Table_3_Upstream_regulators_and_target_molecules
Caption: expression of the upstream regulators INFᵧ, TNF, and TFG-β was increased (Figure 1B and **Supplementary Table 3**)
Genes (1791): LYN PRL COL17A1 CLEC12A NR5A2 ADIPOR1 TREX1 SHARPIN TRIM63 SOST TNC DCN EWSR1 SNAI1 LGI1 S100A9 IL17D CCL3 SCARB1 GDF11 EYA4 LUZP1 SYNM HAND2 PON1 GDNF SHC1 CTSZ VIPR1 CD5L TASP1 CNOT7 NOX4 NOTCH1 NAB2 IL27RA GRB10 TEK ADAMTS12 DIO2 AGT ADM OSTM1 MTA3 NPR1 SAA1 CNR2 LTB CRP EEF1A2 E2F7 IFIT1 GAB1 EGLN3 ID1 XRCC2 ABL2 SIGLEC16 WTAP PTH1R PLG RPRD1A RAC1 IL1RAPL1 KLF6 ABCA4 RNASEL RGMB SLC12A3 RHOA GPR65 SEMA6A ZNF300 DUSP14 HMGA2 EBF4 POLDIP3 EGFR CASP14 BTC ACE2 RAPGEF4 C1QA CBX7 DLK1 MSC ZFPM2 USP42 AMBP JAK1 BBS1 SELENOH IL11RA GSK3B PARD3 SLC15A4 NODAL NET1 IFNE IL6R ASCL2 HSPG2 BAG6 EDA GABPA EIF4E CST3 RNF11 TRIP11 KDM2B SERPINE2 RORC CCNA2 CBX3 RANBP2 WNT5B ESRRA PRAME PML RACGAP1 CCN2 NGF BRCA2 MTOR GPR32 PRDM4 DNMT3A SOX6 ACTB MSI2 IKBKB CXCL2 BRD2 MYBPC3 NME1 ERVW-1 NPC2 PTGER1 PES1 TP63 FERMT2 CXCL8 TNFRSF12A ALOX15 ENPP2 TRAF5 SCARA3 IDH1 MEF2C HRG PILRA PDCD1 LIMA1 NCOA2 HIF1AN LRBA GAB2 BMP7 CYB5R4 CNR1 HBP1 SLC2A1 CBL TGFBR2 SOD2 IL6 ING3 ANXA1 IRF3 RAC2 SCAP TYK2 EIF3E NCR2 IRF7 CLCA2 PRSS2 UBE2E1 PRKD1 SDC1 ELAC2 P2RY2 CCNB1 IL19 NR4A1 FCGR2A FOXA2 KLF17 PTPRE LRP6 SFRP5 TCF21 PF4 METTL3 GADD45B EIF2AK2 BCAP31 GATAD2A HMGB2 LILRA4 GATA6 FSTL1 STK11 SMAD4 DNASE2 TREM2 AKT2 RNASEH2A NR1D2 DOCK8 ITGB4 EFNA5 BIRC2 BSCL2 NOLC1 BMPR1A PPT1 JUNB PTPN6 IRAK1 RALA GLI2 OCLN AHRR JDP2 PLCG1 RGS10 USP21 PPP3CA STAT1 E2F1 EFNA3 PLPP3 KLF5 CSF2RB TANK JUND RELA NELFA SFTPA1 ACKR2 GFI1 CD40LG NKX3-1 CD200 VTN CCL2 NRIP1 FCGR2B BRAF FOXG1 ADRA1A CBX1 HRH2 BCL2 TLR2 PTK2 DIABLO HAS2 SELENOS CCR2 F13A1 BTRC HDAC3 ZFP36 C5 CD14 ANO1 TNFRSF1B TIGAR TICAM1 SP2 CD70 PPP3CB CDH5 KDM3B MSTN FOXO3 XPO1 DGKH LRRC19 VEGFC DDX17 NFKBIZ ZG16 MAP2K6 SLC16A1 ZNF750 ITGA5 IRF8 ZBTB49 KCNN4 EIF2AK1 IL23A B3GNT2 IFIH1 WDTC1 RICTOR ZNF521 SPDEF CCL20 TIFA ADCY1 TNFSF10 THPO BRD7 PIAS3 CTSB FOXP1 ALDH1A2 CD36 CYLD E2F3 GPD1 COLQ CD81 NKX2-1 NTRK1 RNASE2 TFAP2A PTPN3 MYBBP1A ALKBH5 ATF4 ADGRF5 IL17F CITED2 RASGRP4 ELK3 UCP1 GRN F3 HNF1B COL1A2 MACROH2A1 JAK3 RBFOX1 PRKAR2B PTGS1 SCUBE3 CD38 SREBF2 NFATC1 STAT3 CLU PIK3CA LGALS1 MAPK11 SQSTM1 DPP4 SUMO3 SOAT1 TGFB3 MAT2A POU2F1 FGF7 COL4A3 IDO1 ITGB2 FZD8 SH3KBP1 PRKAB2 STS PCLAF TRPV4 PHB2 DNASE1L3 VEGFD CEBPE RNASE1 BCL2L1 SCARA5 YAP1 NEK7 DDIT3 SF1 HSD17B14 PRF1 WNT3A FFAR4 NFAT5 IL7 PADI2 ADAMTS13 FGF13 SRCAP LIN9 ING5 MYO1C CGAS CXCR2 COL18A1 STAR HES1 FKBPL FCER1A IL33R CYP4A11 LGR4 IFNA21 IL33 ZEB2 GAB3 NFKBIB CCND1 ALPL SOCS7 TARDBP TNFSF14 CKS1B SRD5A1 MAP2K4 CCL3L1 CD28 TXN GPR84 GLIS1 TIMP1 TBX5 CDC73 PRKCA TRAF3 MYL2 RARB CREB3L3 ZFYVE16 POU5F1 GAS6 GSK3A MOG RIPK1 TLR1 THBS4 SP1 CFP HOXA9 EZR NTN1 IL17B DDR2 ENTPD2 RBL1 NAPB ALB ORM1 LRAT BDNF BECN1 IFNA5 PRKAA2 OXT CACNA1A HPSE LUM ING4 PDPK1 RLIM MECOM IFITM3 TSC22D3 HSPA5 TNFRSF10A OGG1 PPP1R3A TGFB1I1 CSF2 GATA5 HLX BMPR2 PTHLH TCF4 SCX LRPAP1 BMP2 MAFB PLAT CSF1R TSPYL2 TPST1 CEBPD LAT2 MAGEA4 EIF4EBP2 RPSA OPRM1 CCR1 NPM1 VSIR STAT5A HOXA7 NR4A2 PLAAT4 HAS1 EDNRA ADAM10 NFATC4 LCN2 CDKN2C TREM1 PAK1 DDX5 ETS1 MMP9 PCBP4 SH2D3C MSRA IFIT2 SLC25A13 TUT4 F2RL1 POLD4 HOXA11 IGF1R GPER1 GABPB1 THRB ALOX5 NEUROG1 BSG THRAP3 TGM2 ZNF106 FOSL2 KLK1 CDH1 RB1 LIN28A NCOA3 EP300 PTPN11 TXN2 HSF1 NKX2-3 GRB14 IGF2 CYBA SPHK1 IL1R1 DSP RARA ANXA2 DDT RABGEF1 OPA1 CMKLR1 ADIPOQ IL9R RET BRMS1 MAP3K14 IFITM1 ARHGAP35 FLT3LG MRTFB KRT17 MAP3K8 CD247 SCNN1A CCL1 EIF4G2 CCR6 ODC1 SLC7A2 SERPINF1 CAV1 CISH HTR7 WNT1 ANXA13 RRP1B IL27 ARMC10 LPL ELN ZBTB7C YY1 MDGA2 CLCN5 FXYD1 PBX2 CAPN1 CGGBP1 LDLR ZBTB8A CD74 TLR7 NEDD4 TFRC GRAMD4 CCL5 TXNDC5 IL37 EEFSEC HLA-G ATG7 CREBBP FBXL7 HSPB8 COL1A1 GNA15 TNFAIP3 ADAMTS18 CTSK MYH7B TSC22D1 IL2RG STAT4 INSIG1 TNFSF11 LECT2 PGRMC1 FCER1G EBF1 ACVR1B ACVR1 BMPR1B RASGRF1 CASP8 CYP2E1 DDX24 OSMR ATM ADRA1D SREBF1 RHO TLR8 JARID2 TICAM2 RBM8A ITGB3 KLF2 SEMA7A NFKBIA CXCL10 NCF1 TLL1 C5AR1 RAP1A RASA1 ANXA5 GFPT1 DAPK3 TRAF6 ADRB3 ARRB2 LRP2 FABP4 RPL19 USP15 GNA14 PLK2 HIC1 PRCC PTGER2 MAS1 IL12B MEP1A ADCYAP1 STAT6 ENG GPR132 GAST MAPKAP1 IL5 HGF PIMREG WNT5A TYROBP CSK ZNF140 PLK1 PPARD LATS2 CORT P2RY4 ING2 RASSF1 WWTR1 ITGB5 EOMES IL22RA2 PDE3B TGFA ABCB4 RALB NR1I2 FKRP AFAP1L2 PLRG1 HIF1A TRIM59 IRS2 STAT2 ST14 PROC GPBAR1 VLDLR NLRP12 AIP TBX2 FES APCS PTPRT UBA7 IFNA7 RLN2 IL9 TAC1 PDIA3 RAF1 ARRB1 CRH ACKR3 GPR34 NR1H2 S100A4 CSF2RA SMARCA4 CLEC1B IL36G IGF2BP1 HDAC2 JADE1 IFNL1 C3AR1 ZMPSTE24 TSLP RPS9 CTLA4 PLAUR NOD2 MEIS1 NDN GNAQ SPTLC2 LY6E JAG2 NFATC2 SHOX PIK3R2 CSF3R EGF ESR2 REL AR FBXW8 RUNX2 TRIM21 SIRPA TEAD1 SIGIRR PKNOX1 GDF9 COL3A1 EFNA2 TFCP2 RARRES2 C6 MDM4 PDLIM2 PLCG2 ITGA9 NAMPT ACTL6A HDAC4 NOTCH2 RNF216 FGFR4 CLEC7A SP7 ICOS POR NSUN6 PPARG EPHX2 MEOX2 ATIC CDKN2B PTPN1 NR1H3 LLGL2 SNW1 PIAS1 COPS5 GDF15 FLT3 TCF12 SETD2 BAG2 CALCA APOD KDR E2F5 ADAM12 EIF2S1 IKBKE KEAP1 PARP14 CXCL1 UCP2 XIAP HP FOXP3 SPI1 GZMA METRNL HLA-C VHL CHEK2 IFNA6 NOS3 SOCS6 IGK G6PC3 NELFB NHLH2 IFNA17 NUMB SCGB3A2 MAP3K5 E2F8 LSM10 ZNF281 IFI16 STK3 GPX1 NR2F2 KITLG ARHGDIG GPNMB MTPN HNRNPU CASP3 TRPS1 MC4R LEF1 IL17A BAK1 BTG2 SOCS5 SNCA SNAI2 IFNLR1 BID ROCK2 TLR5 TNNI3 HPX HLA-B KIT SPP1 NPS SCML2 SLC30A9 MST1 PLA2G4A TMPRSS4 ACKR1 UBE3A ETS2 BIRC5 VAV2 SH3BP2 NQO1 PLIN1 PLAU MAZ PLCE1 IL3 MRTFA GCH1 EPAS1 TEAD4 PDK2 SUMO1 ADA BMP6 TFEB SMYD5 CDKN2A PRKCB F10 FOSL1 TSC2 SPIB CERK ZEB1 NOG MOGAT1 STK40 TRG CD47 KDM3A SKI GSTK1 HNRNPA2B1 RHOH NEFL CDK7 LRRC4C EFNA1 MASTL GIPR KAT2B GLIS2 AVP ZNF451 USP18 GNL2 ELK1 IFNA4 POLK KDM5B ZBTB5 CXCL3 E2F2 TBC1D23 RHOB CLCF1 NELFCD NOTCH3 CD163 PRKG1 MYSM1 PTGDR OLR1 ZXDC ARG1 IFNB1 HSD11B1 CASP10 IRF5 HNRNPK FN1 INHBB ITGAV SPHK2 PLA2G2D IFNA2 MAP2K3 EHF FECH ARF6 IHH CYP4F2 EFNA4 FAP GPBP1 USF1 PUM2 SMAD6 MSR1 WDR13 FAM3B BMP15 APOE RBX1 RBM17 PAK2 IFNAR2 ZSCAN1 HSPA9 AMER1 PARP9 IL10RA S100P LPAR2 MYOF RIN1 NUPR1 AKT1 COLGALT1 IL36R CD72 F2 LATS1 GNAI2 CASR FASLG AQP4 STAP2 CAMK2D CHD1 ABCC1 DNMT1 IFI30 ZBTB16 TF TMEM9B GNAI3 IRF2 LILRB3 CCR5 IRAK3 LGALS3BP USF2 PEX2 PPP2R5C BAX CCT5 IGFBP2 IFNW1 GPI PDCL3 PNN CELA1 EGR1 NANOG BMX SMARCB1 ZNF217 CHUK CTSG MYBPC1 TNFRSF25 HSPB3 EREG IL20 SFRP1 IL18 ING1 CALR HPS1 RDH8 MXD1 IL22 EPHB1 LGALS8 FOSB SMAD3 FSTL3 LIPG ZC3HAV1 KLRC2 FOXO1 PBRM1 GALR2 PRTN3 RPTOR CAMP CEBPB RNASEH2B DCTN4 RORA NRG1 NFE2L2 NGLY1 FGF1 CDC42BPB TNFSF13B HSPD1 RYR2 RAB7B PPIF FADD GON4L VDR NR1H4 ACTN4 FST RIPK2 RETNLB ZMYND10 NCSTN CHIA FEM1A DUSP1 STUB1 SLC4A1 IRF4 IL10 SIN3A HBB SHH MYOD1 S100A8 IL36A TGFB2 BCL3 CCL3L3 LGALS4 SOX7 AREG ORMDL3 CEBPA ZC3H12C SFRP4 ABCA1 LAMA1 FHL2 FBXL12 CFTR CIB1 FCGR1A CIP2A CYP27B1 CTCF NPC1 PEMT ABCG1 TNFRSF1A FOXO4 SOCS3 CD40 TGFB1 HEY2 JUN PARK7 DNM1 PIAS2 RXRA SP110 BANF1 PPARA COL11A1 TYR CAT PURA IDH2 P2RY1 COL5A1 PECAM1 TAC4 CIDEB ITGB1 PRDX6 FH ITGAM PLAGL1 THRA CTF1 HOXC9 NELFE OLFM4 KMT2A IRS1 PTAFR EIF4EBP1 MGLL TRAF3IP2 ELANE CLTC CDT1 XDH PIN1 RB1CC1 PRDM1 ANXA7 MYBL2 APP B4GALT1 TAF4 S100A6 KL TSC1 SALL2 SELE SBDS ETV4 SEMA4D SMAD2 FOXL2 NRAS IFNA10 SAMSN1 CDK5R1 MAP2K2 MAP3K7 OSM ST8SIA1 E2F4 RIGI BMI1 SUMO2 TENM1 CCL21 IL2 AGER COLEC12 BNIP3L HOXD10 ADCY6 GRID2 S100A12 SELPLG PNPT1 DKK1 LOXL2 GCA MUC1 NEDD9 TXNDC2 PARPBP ABL1 NAE1 GPAM TNFSF12 ANPEP LTA IFNA16 THBD IKBKG CTBP1 PLP1 RIPK3 IL36B TXNIP RBPJ PLK4 EGLN1 ITGB6 ZBTB48 RGS2 DBF4B HMOX1 CRIPTO FBXL17 COL9A1 YES1 PSEN2 CDK4 MTF1 DMP1 IL17RA PUM1 IRF1 GJA1 SVIL MAPK8 VIPAS39 NCF4 AMBN CSF3 DUOX2 HAVCR2 HAS3 ERBIN SMPD1 HIPK2 ASXL1 ADAM15 CIDEC LAMA5 ETV7 ASXL2 SMAD7 IL1A ECSIT PADI4 CYP1B1 RSL1D1 ATP8A2 NT5E PRKDC GATA1 ADORA2B F2R INPP5D PDCD4 SIRT1 KLF4 NFYA IRAK4 SLPI MAPK1 ALDH1A3 MAP2K1 ERBB2 USP7 GDF10 RAPGEF3 UNC5B COCH ADORA3 CARD9 TMPRSS6 DNMT3B IFNL3 AKAP10 PON3 POU2F2 TGFBR1 CDK9 ADRA1B RRAD TNFRSF10B PDE5A CREB1 ERG AIRE CXCR3 JAK2 IL1RAP MLX UNC93B1 SCGB1A1 GAS2L3 IL4R SELP NSA2 ORAI1 CRADD LEFTY2 HOOK3 FLI1 BACH1 NR0B2 ITGA3 LMO2 LPIN2 LEPR CHADL BRD4 FYN C9 PARP1 GRHL2 SSRP1 FRMD6 SPRY4 RETN MAP2K7 BCL2L12 FAM13A FGF8 SAFB PTPRC FGF10 RUNX1 FANCC CUL9 SAT1 ALDH3A1 ERH PGF TEAD2 NASP PTH IL17C ACVR2B SMURF2 ADAM17 CLOCK PAF1 FFAR2 RNF43 HRH3 DYSF GNB2 L3MBTL1 CDK1 WT1 SOX2 FGF19 OGA ESR1 TEAD3 ARNT PDE4B FOXM1 PBX1 PRKCH COL7A1 IKZF4 PTX3 USP22 GPS2 ANKRD17 BAZ1A MAX CYP1A1 MET ELF3 BCL6 ZNF346 SIRT2 FSCN1 IGF1 HEXIM1 HDAC1 MTA2 INHBA TRIM24 FGFR1 KLF16 PPM1A TGFBR3 N4BP2L2 ACOX1 B4GALT6 IGFBP3 NEB FZD9 NLRP3 IL15RA CD44 PTPN22 MAPK9 GLI1 B4GALNT1 CLASP2 CCL11 IL13 KLK5 SULT1E1 WTIP IL1B HOXA10 TAF1 L2HGDH DOCK2 RNF31 REG3A IFNK CHRNA7 CTSE CEBPG IL25 REN AGTRAP SCARB2 MYOCD EIF4B WNT11 INSC KDM6B MYOC LTB4R CXXC1 PTGS2 C7 BTK LDB1 MAT2B SP3 LRP1 PCYT1A PTGES IFNAR1 INHA ANTXR1 PCSK9 MIF MMP1 SERPINE1 HMGB1 RNF126 BST2 TERT LBP ADORA2A POU2AF1 CDX2 IRF9 HPGD GTF2I ATF2 PRG4 PPP1R9A SIRT5 PRNP PRKCI RAPGEF1 EDN1 THBS1 DRD2 SUPT16H IL31 BRF1 PGAM1 GBA1 PFKFB3 PPP1R18 CRKL ZBP1 GATA3 CD300E TAB1 MDM2 IFNGR1 IFNA8 TLR4 CYP7A1 BMP4 TBK1 PRSS3 IL13RA2 TNFRSF4 TBP PTGER4 GATA4 TNFRSF11B DACH1 CXCL12 UBN1 CCNI MMP2 IL17RB CBFB NDST1 TRAF2 STING1 NR3C1 BACH2 LTF UGDH KLF11 MAPKAPK2 BCL2L11 MVP IBSP TNF RPS6KB2 NBEAL2 GAPDH MMP8 CR1L NUAK1 PSMB8 PDGFB ZBTB17 SUV39H1 IRF6 LTBR VCP TFEC ACVRL1 POSTN ETV5 TP53 C3 IL6ST VIP TIMP2 DPF2 TCF3 FLT1 PPP2CA MC3R TADA3 ARID1A ID2 NTRK2 PKP2 VGLL3 RABL6 ATF6 RC3H1 SUPT5H HNF4A MIA ZNF184 ANGPT2 MED1 CYBB DICER1 PKD1 PARD6A MAP3K1 SRF HJV ANG RUNX3 SCD IL21 RARG BGN CX3CL1 SLC39A8 NEK6 AKR1B1 PCM1 BRIP1 IL11 FPR2 STAT5B ERBB3 CD180 NCOA1 HOXD3 MMP14 CASP1 TNIP1 SMC3 SP100 IL1RN IL4 GALNT6 CDKN1A CCN3 DNAH8 FBXL5 IFNG CARM1 ELAVL1 SCIMP RPS6KB1 KRAS PSMB11 ICMT DHX8 FAT1 DCSTAMP IFNA14 PTEN MITF TP73 TBX21 ACER3 ITGA2 VCAN HLTF SMARCC1 P2RX7 GNB1 CLEC11A MCOLN2 MYB CDK5 TJP1 MMUT CRIP2 DYRK1A MYD88 COMP CABLES1 YBX1 GATA2 F7 TNFSF9 SERPINA1 P2RY6 PIK3CG FOXA1 VEGFA PTPRJ ZNF148 CFB CCL4 NFKB1 S100A11 ADORA1 GABBR1 TCL1A ROR1 SFTPD NOTCH4 ETV6 SIM1 EAF2 APOA1 PPM1B KLK4 HSPB1 OSCAR ATF3 TET2 CRTAP LY86 S100B CD300LD FOS TWIST1 CUX1 C1QTNF4 SASH1 PSEN1 KCNE3 IKZF1 FAS SENP1 FGFR2 CBX5 PTGIR SPARC CLEC4E EZH2 NOSTRIN BRCA1 CKS2 FFAR3 SERPIND1 APC SOCS1 PSMD4 AHR AGTR1 TRADD INSR PRDM16 B2M TLR3 NOC2L ERBB4 SAV1 HRAS SGPL1 PRR13 FPR1 IFNL4 LGALS3 GTF2B TFPI2 PIK3R1 GSTP1 ADAMTS5 RALBP1 ARL11 INS DYNLRB1 TNK1 TFAP2C MOS ARL5B SRC DAXX ID3 KHDRBS2 BLM FZD5 MED26 PLA2G2E IL32 LEP BPIFA1 ATP7B CCN1 HEY1 AQP11 RXRB HIRA HOXC8 NUP98 TMEM106A NOS2 SLC22A3 ITGA11 RAD9A HSP90AA1 TOPBP1 DDR1 TFR2 PPARGC1A FXYD5 MAVS TRIM38 VAV3 SATB1 LGALS9 ARNT2 ABCA7 SYK HOXB9 RANBP10 TIPE2 TLR9 PRKCD FOXC2 MAPK14 SIRT4 GIP CES1 TNFRSF18 PGR LIF SERPINB2 TAP1 ERRFI1 GHR TNFRSF9 PPP2R5E IL18R1 HDAC6 LILRB4 NCOR2 CSF1 MYC IFNL2 DPF3 CYP2C8 IL15 SARM1 FGF2 STIM1 TAF4B CXCR4 CTNNB1 ZC3H12A SOX4 MAPK3 NR3C2

Column: aging-13-203039-s005.xlsx-all_molecules-Supplementary_Table_4_Cellular_localization_of_putative_dysregulated_proteins_and_molecular_functions
Caption: Kruppel-like factor 12 (KLF12), and Kruppel-like factor 15 (KLF15) showed in Figure 1C and **Supplementary Table 4**
Genes (1176): RGS5 TTF2 STARD8 MYB GASK1A DHX58 IL4R SAT1 RAN ARPC3 CTSS ATAT1 ANXA2 RNF149 SLFN12L PLAC8 GP9 CDK1 SNX1 NOP56 P2RX6 TFEC STXBP6 RUNX1T1 H2BC6 ACKR3 GADD45G IRAK4 TRPS1 RGS4 MTUS1 TLR7 PARVG CALCOCO1 VSIG2 FJX1 COX5A MAP4K2 S100A6 ATP2A3 LAMC2 TMEM192 ADRA1A SNX10 ZBTB4 MYO5C CD109 RAB8B RAG1 PF4 KHDRBS3 HELLS AXIN2 LIPA TNFSF18 NARS1 INHBA CKAP2 PLAT EYA1 DDHD1 RPS12 BCL2A1 RAP2B DCLK1 CYBA VEGFA MAD2L1 RAMP2 SCN1B GMNC BPIFB1 ADGRE1 SLC36A1 GPR65 CHAF1B PPP1R13B KANK3 LPCAT2 SLC7A8 DDIAS HYKK CNDP2 C19orf12 CD177 CCDC122 SMPDL3B AP1S1 DYRK1B PLCL2 SLC16A6 H2BC14 H4C6 KIAA1217 OAS2 POLE2 PLK1 RACGAP1 IKBKE FOLR2 DSE SMC2 KIF15 TSPAN7 DRC1 PPIL6 KCNE4 BATF3 MPDU1 LGALS12 ABCA1 NCAPG2 NUF2 TEK RBL1 TALDO1 KRT8 EEF1E1 IFNGR2 LIMS2 PTPN6 ENC1 ZMAT3 HYDIN SDCBP MYC CLEC1A AP2S1 MFSD12 TNIP3 SIRPA FNIP2 AIF1 CA13 ISG15 FIGNL1 LY9 CD14 GLRX FOXR2 MCTP1 HEXB GLP1R SYT11 APOE CFD TMT1A EPHA1 TARM1 PI16 SERPINE1 CD63 ZWILCH GRTP1 PHF11 PPP1R9A BLVRB CASQ2 TLNRD1 CD200R1 S100A9 CADPS2 TMC5 ARHGEF15 INTS6L CYP4F8 RAB7B THRA H2BC3 DNAJC12 RPL7A DACH1 CLEC12B STIL B4GALT5 HPGDS PKM GSR TMEM252 DTX3 SH3PXD2B SGPL1 DNAJC15 CCM2L CKMT2 ARRB2 ARL6IP5 SMARCA2 BUB1 SOX13 EIF5A2 S100A8 GPX1 LRP12 CD44 GBA1 CLEC14A PLLP SEPTIN10 SLC15A3 CCNB2 ANKRD37 SLC5A12 TBXAS1 MYO1F BMP6 ADAP2 PHLDA3 PPIC CFAP74 CXCL17 CYP2E1 MYBPHL MUSTN1 ACP2 BEX3 P2RY13 CEP85L PBK KYNU PIM1 PLIN3 CDKN1A CCL2 GFUS BRINP1 IGFBP3 TIE1 JUNB KNL1 PSAP HK3 CCL3L3 TSPAN18 PGK1 CASP3 MYD88 LAPTM5 STING1 FAU LAMA3 ARMCX4 TUBG1 ARHGAP32 TFF2 PELO BAX PLPP3 NPC2 MYDGF HMBOX1 MMS22L EGR2 HPSE2 MGAT3 PRKD2 ALDH1B1 PSMD10 SLC29A3 RIN2 CEMIP ERH USHBP1 RFC2 ZNF705A PRR11 MCM5 PCLO BCL10 APLNR CADM2 PLCB4 CKAP4 HIF1A CNTFR WSCD1 HPSE ICOS NOTCH4 NCKAP1L ARG2 PFKL ARG1 FLT3LG C12orf56 NFKBIE LIFR PIK3CD KCTD21 TTC16 TTLL6 CRISPLD2 RASGEF1A SMAD6 MAP2 AOAH ALOX5AP CSF2RB PSD3 TMTC2 ALDH1A1 ATOX1 SLC7A5 TNC CPXM1 KIF23 PRSS8 SIGLEC1 RGS22 CCNA2 VAV1 DOK1 CLDN4 RAB32 NCAPD2 COLQ MALT1 INPP5D AMMECR1 HACD4 ACTR3 HCLS1 TMEM204 TK1 MCC TOMM20 TSPO IGSF6 TMEM51 CNKSR2 EXOSC7 CHMP4B REEP6 PPP1R14B CYBB CASZ1 ACKR1 RGS9 SLC1A5 ATP2B2 BLOC1S2 ITPRID1 FHL3 LPXN FN1 LRRC25 MTHFD2 PDCD6 BHLHE40 IL1B CDHR1 ACSS1 DDX5 OTULINL EDNRB MMP15 CENPE LRG1 LSM7 CHURC1 PRICKLE1 TGFBI LZTS2 PCBD1 TF SLC7A11 CLIC1 KLF7 ZFHX3 HHIP LILRB3 FOSL1 PLEK HPRT1 EBF1 RPSA PPM1L SHANK3 MUC5B ZDHHC1 RPL6 TAF1D ACTC1 CYP4B1 SH3BGRL FYB1 LIPF SLA CDKN2D TNF FST EFHD2 ATP6V1C1 GNAO1 TYROBP NEGR1 GLCCI1 PGD RGS1 MBD6 CLIP4 RMDN2 TKT HVCN1 SPDL1 C5AR1 RPS10 KRT18 SCN7A ANXA1 CLU PLAGL1 CLEC12A SPI1 DIAPH3 H2AC25 CD84 ATP6V1C2 FOXA1 TMCC2 MAPT HOXB4 CLEC4A AOPEP WSB2 ADM PHF1 TSPAN13 TBC1D30 IL7R FUCA1 CDH2 LGR6 TOP2A LMNB1 ZBTB20 TNNT2 TAOK2 NAGLU ARAP3 NDRG1 ARL11 TBKBP1 ADRB1 POLE ADAMTS10 CCNG1 SCIMP CNN1 PPP1R14A UQCRB MTHFD1L MGMT BEX1 S100A4 GPNMB IL1R2 FIBIN SIX5 TREM2 EFCC1 CCDC85A SORBS3 CCDC88C TCEAL9 NR4A2 DNAJC19 FGFR4 CDH13 PAPPA CD300LF PKIB MYLK MAML3 ZBP1 UQCRQ MYZAP TUBB6 FHL5 MYH6 CCR1 FLT3 ATF7IP SPTBN1 GM2A SLC25A42 MAN2B1 METRNL TM4SF19 BIRC5 TBC1D2 MMP8 HEBP1 KCNJ3 CLEC7A MYO5A MMP19 GPR160 APRT TNXB SELPLG RBM3 UXS1 H2AX ZNF319 TYMS CA4 MAFB CYTH4 TLR2 E2F8 OLR1 MYOF CIDEC FABP5 VWF PDE1B FOXF1 INMT GATA2 KNTC1 S100B AFAP1L1 LGMN KLF12 TACSTD2 NOSTRIN DEPTOR SYNE2 SPEN SPRY1 CYYR1 MLIP CYSLTR1 CYRIB MKI67 LAIR1 GARS1 MMP13 ADCY9 TET1 PLD4 COL8A1 PIK3AP1 CCDC34 PRICKLE2 CD300LD OAS1 KLHL6 MAPK10 EPAS1 FAM162A ANLN AURKB CD8A LACC1 CIDEB TPX2 GEN1 MLKL DYNLT4 MYOZ2 HTATIP2 KIF20A ADAMTS4 TNFRSF9 LY86 RPS27L ALG8 ATF3 H2AC14 IFI30 HDAC5 BAHCC1 MCM6 KIF22 CLEC10A NPFF FGFR2 DGKH CDC6 GPR171 PRDM6 DOCK6 NRCAM UPK2 TEF GLA RBPMS STARD9 BASP1 ARHGAP19 PSMD2 PRDX5 TNFRSF1B KDR CXCL16 DNAI3 PRR12 HCK PSTPIP1 NUDCD2 NCF4 SH3PXD2A PTAFR B3GNT7 FGR FCGR1A CSF1R TIPE2 AEN GTSE1 THYN1 NCOA4 ADAM8 MS4A4A ITGB2 ASCL1 PDGFC SLAMF8 RNF128 HTR2B IGFBP6 SGIP1 CIB1 PDE8B CHEK2 NUS1 CAVIN2 CLEC4E NPR1 P2RY6 CD68 SOX11 MBLAC2 TLR1 HMCN1 SLFN13 NPL DERA MTCL1 MITF IRF7 SYDE1 FXYD1 MIF GRIA1 PLEKHO2 HK2 C1QC TNS2 CFB OAS3 MAT2A PLIN2 LAT2 SDHAF4 CD80 MS4A7 RCAN1 MAPKAPK3 VCAN SNED1 STPG1 TACC3 NME2 JPT1 UBE2C MBOAT1 HECW2 SHC4 PLA2G7 DIXDC1 CORO1B MAGIX THEMIS2 NR1D1 CYP1A1 SKAP2 GALNS SSU72 TIMP1 ELAPOR1 PILRA SPC25 SH2B2 ACOD1 FDPS MSR1 CD200R1L EDIL3 NUP205 ICAM2 TBX3 CARD19 EREG SLC39A1 CCT7 PTGES LMNTD1 FERMT3 F13A1 SPRR1A CXCL13 S100A10 KIF20B KCNK2 GREM2 AMD1 CDKN3 F7 TNNI3 SPP1 H2AC7 PTPRK CCR2 PPP1R16B IFI16 KCNQ5 LTBP4 PIP4K2A ITGAX FUNDC2 SOCS3 CLSTN1 PTPRM SNRNP25 MYH14 UBASH3B ARHGAP25 IRX2 ACRBP CHST8 SLAMF9 NDC80 PDK2 CTPS1 KIAA0930 AKR1A1 LGALS1 COXFA4L3 TNFSF14 TES FCGR2B GUSB PCDH1 BMPER IGF1 TNFAIP2 MICOS13 THBS3 C1QB RPL10 MPEG1 B4GALT6 TMEM132D NR2C2AP SERPINA3 PLK4 CYP2F1 FGF1 CTSK FMO2 SESN2 C3AR1 NABP1 STARD13 MCEMP1 DPEP2 R3HDM2 PTPRN GSTM5 LCN2 CCN4 SLC39A14 CKB CES1 CYTH3 PLAU DHRS9 SYNE1 SSR4 RNF180 RSAD2 MYO6 FCGR2A PHACTR1 SH3BP2 GUCY1B1 FXYD5 TTC39C BUB1B TCIRG1 TMEM106A TIFAB ATP6V1B1 TGFBR3 LCP2 SLC37A2 MCUB ESYT1 PLEKHG5 CXCL10 NAV2 PARP3 LITAF IRS1 JAML COTL1 ZNF641 CCND1 KCNA2 GATM LIMCH1 CORO2A CLEC5A EXT1 INSL6 RRM1 MMP28 ITGAE CTSA ESCO2 CTSE HYAL1 LILRB4 CIP2A CLEC6A FBXL12 SYNGR1 GLIPR2 PSCA MSRB1 TOX3 TBX2 TMEM86A CCL27 UBTD1 PLD3 SEMA4D SEMA6A TET3 PYGL TLR9 SNX7 DEPDC1 SORBS1 DESI2 CMTM7 PTGS1 GPR141 ECM2 PCDH17 MYL7 IER3 MYL4 PREX2 RTKN2 ADAP1 PSMB6 TM6SF1 TJP1 GAS2L3 DNAH10 RRAD EHD4 TMOD1 CYS1 FGFR3 RFC5 SLC7A10 RETN TLE2 PRC1 TNFRSF11A LPL DLL4 DCK HMGCS2 SLC19A2 FHDC1 HMOX1 NCAPG SELP MFSD1 LAMA1 RILPL2 NTRK3 ARHGAP11A MID2 DPP7 PIK3R5 ITGA5 CYP7B1 DAGLB AXL PTGFR ATP1A2 ADGRF5 MGAT4A TMEM14C GDA COL5A1 FBL MS4A8 CFI PLCG2 RARG RRM2 COLGALT1 NUSAP1 CAPG SLC10A5 VASP UCHL1 MMP3 EFNB2 COLGALT2 P2RY12 PRX RAB3IL1 OSBPL6 ZNF385A KIAA1549 NPR2 GNPDA1 PSAT1 DDO NECAP2 ZNF616 KLF2 FCER1G MS4A6A RGS6 ITGAM TMTC1 GPR35 PTPRU MAPK13 ATF7 ECT2 EVI2A TMA16 CCN3 CORO2B RGS16 ACE2 IL2RA TUBA1C GNPTAB NRP2 ITGA1 GUCY1A1 MARCO CSRP3 APOBEC1 H1-2 ATAD2 ZRANB3 LRRC26 SIRPB1 FSCN1 XCL1 ASF1B TBC1D9 TRPV2 TXLNB CCR6 C1QA NTPCR HAS2 KLF15 SAP30 PHF24 CD300C FAM110D ACSL1 PSMD8 KIF2C PRKCE NCKAP5 CD48 TNFRSF12A CD300LG H2AC11 MMP12 SLC4A5 MMP14 EMILIN2 GREM1 DHRS1 BST1 DAB2 CFAP57 GLIPR1 FMO1 PLSCR4 CD300LB DBF4 CCR5 NCF2 TMEM100 IL21R TDG AAAS CHST3 PGM1 MECOM CD180 CLEC4D NEK6 POR TGM1 NR3C2 COX4I1 LIF MED10 CERCAM TNRC6B MB WAS ATP8B4 RENBP AFF3 HBEGF CENPN OR5V1 VSIR PIEZO2 PREX1 CA3 NCF1 CTLA4 TMEM258 CLCN7 PCOLCE2 ATP6V1E1 SLC2A1 CTSH ARAP2 MAMDC2 RIPK3 DDX60 SLAMF7 HTR2A PLA1A GDF3 NAA80 MMP27 CYTL1 CRISP1 CEP112 HES6 CTSD IL18RAP TLR8 IRF8 CMBL ULBP1 RPS2 CTSZ CACUL1 CSTB PTGER4 ABHD12 CFP SLC16A3 IL6 SEPHS2 PPP2R3A RABL2A ICA1 APOC2 ABCG1 MELK SNX5 SRXN1 LTF DOCK4 FAM20C ATP1A3 COX6A2 PROB1 SLN THBS1 IL1RN ADGRE5 PSRC1 NAIP RNF19B UNC93B1 F3 DENND3 GPC6 NFAM1 TNS1 PDZD2 MYO7A GSN NFIA MATCAP2 EDA2R HEXA RNF144A UTP14A ADCY8 ST3GAL4 SPATA31F1 CTSV AKR1B10 NOCT ACVRL1 CDCA8 ITGA7 NFIX PIK3CG HPGD GRN CRLF2 KIF11 CHAD TCF19 PLA2G15 RYR2 IL36R RASSF4 MIS18BP1 CH25H PRDM8 CTSB FGG KCNN4 PDE3A CHL1 CCKAR RTP4 CLIC5 PPA1 GIMAP1 PSMB5 SLC11A1 ADSS1 ZDHHC14 PDE5A RAVER2 DOCK9 FOXJ2 TFDP1 ALKAL1 PEG3 PRSS22 CD72 CD53 RPL3 LGALS3 SBNO2 TGFBR1 CHST1 PGF VAMP2 EPSTI1 COL5A2 ATP8B1 PLXNC1 KITLG CLCN5 ATP6V0D2 CEP70 PNP ARHGDIB FMO3 ATP6V1A AREG PROCR SEMA6B PLK3

Column: aging-13-203039-s005.xlsx-plasma_m-Symbol
Caption: Kruppel-like factor 12 (KLF12), and Kruppel-like factor 15 (KLF15) showed in Figure 1C and **Supplementary Table 4**
Genes (293): CYSLTR1 PTGER4 PCDH1 ADCY9 IL36R PLPP3 REEP6 PTAFR SLC19A2 ANXA2 TGFBR3 SLC1A5 KCNE4 TMEM100 RYR2 CLDN4 C3AR1 HHIP TIE1 CD109 RGS1 HAS2 SLC7A11 ITGAE CD300C TMEM204 SELPLG CLEC12A SLC7A10 TES CNKSR2 ADAM8 SLC29A3 ATP8B4 NEGR1 KCNQ5 RAMP2 ULBP1 SELP CD80 CD180 P2RY6 TSPAN13 TLR8 GPR141 PLLP RIPK3 FCGR1A ACKR1 EDA2R LRRC26 DOK1 SLC16A6 CD200R1 CADPS2 F7 KCNA2 RTP4 TACSTD2 EHD4 CDHR1 PLXNC1 NCKAP1L RAP2B CLCN5 IL2RA ADGRE1 CA4 SIGLEC1 CD300LF ADRB1 TJP1 FOLR2 TRPV2 EPHA1 P2RX6 C5AR1 MYD88 CLEC1A TNS2 TEK UPK2 GFUS IFNGR2 PLIN2 KCNJ3 IL18RAP CCR1 CD300LD CD44 ADGRF5 SNED1 MYZAP CRLF2 IL4R ITGAX PILRA NPR1 FXYD5 CD53 ATP2B2 CSF1R TCIRG1 EDNRB TBC1D9 GNAO1 SLC16A3 GP9 RTKN2 TLR7 HPSE2 JAML PROCR HTR2A GPR35 CLEC12B TLR2 IGSF6 LILRB3 SYNGR1 PDZD2 ABCA1 SLAMF7 VASP TBXAS1 ATP8B1 ITGA7 DAB2 TGM1 CD48 TNFRSF11A FGFR3 CLEC4A SCIMP PCDH17 CLEC4E ACVRL1 ADGRE5 ATP6V1A CD68 FGFR2 SEMA6A CSF2RB EVI2A VSIG2 PTPRU CAVIN2 PPP1R16B HVCN1 PTPRN CD300LG CLEC4D ICOS DAGLB ITGA5 ELAPOR1 SPRR1A PSCA CLEC6A GPC6 VAMP2 NRP2 TNFRSF1B CLSTN1 ITGAM NFAM1 FHL3 IL7R CCR2 CD72 OLR1 LAT2 HPSE CLEC5A LGR6 TSPAN7 SLC36A1 SIRPB1 CCKAR CD200R1L F3 CLCN7 PTPRM SLC7A8 SORBS1 MARCO DPEP2 SHANK3 HTR2B KCNK2 SDCBP VSIR ANXA1 ITGB2 LILRB4 P2RY13 SLC2A1 GPNMB SCN7A ABHD12 FXYD1 LAPTM5 TLR9 CD8A NRCAM AXL PLSCR4 PPP1R9A CADM2 OR5V1 CNTFR LY86 ALOX5AP BST1 KCNN4 CTLA4 P2RY12 KIAA1549 SIRPA CHL1 FCER1G CCR5 APLNR ICAM2 CD14 ADRA1A LAIR1 NPR2 NOTCH4 SLC11A1 TARM1 SLA MAPT SEMA6B PTPRK ACE2 SLC39A1 MS4A8 SCN1B CLEC7A ACTR3 GPR171 EFNB2 TNFRSF9 ABCG1 PHLDA3 TM6SF1 TYROBP CCR6 DOCK4 TLR1 CDH2 LY9 CORO2B NTRK3 SPTBN1 GPR65 IL1R2 GPR160 IL21R MAP2 GRIA1 RGS5 FCGR2B TMEM14C CD84 TNS1 KDR TNFRSF12A SEMA4D GLP1R PTGFR CD300LB SLC4A5 DCLK1 CLEC10A LRP12 ITGA1 ATP1A3 MSR1 CDH13 LIFR ATP1A2 FLT3 SLC7A5 CD63 ADCY8 TGFBR1 TREM2 FGFR4 SLC39A14 ACKR3 FCGR2A

Column: aging-13-203039-s005.xlsx-nucleus-Symbol
Caption: Kruppel-like factor 12 (KLF12), and Kruppel-like factor 15 (KLF15) showed in Figure 1C and **Supplementary Table 4**
Genes (235): RPL3 TCF19 TOP2A NDRG1 DEPDC1 GATA2 AFF3 NCAPG2 E2F8 MIS18BP1 TBX2 NUF2 RFC2 KIF20B AAAS PRDM6 RUNX1T1 CASZ1 AEN FIGNL1 HCLS1 LMNB1 MAML3 TFEC NME2 H1-2 PCBD1 PLAGL1 PRX TMA16 ATAD2 FBL CDCA8 TBX3 PARP3 IRF8 CDKN1A HELLS NFIA KIF2C SMAD6 ZNF319 POLE MBD6 KIF22 FOSL1 STIL MYB FOXF1 KNTC1 PEG3 ZNF705A EPAS1 EGR2 JPT1 CENPN CCND1 CDC6 CSRP3 PHF11 NFKBIE RAG1 NR1D1 PPP2R3A ZBTB4 SMC2 SIX5 NR2C2AP LITAF ZBTB20 H2AC7 NR3C2 SNRNP25 MED10 TET3 CDK1 TFDP1 SLFN13 PRICKLE2 UTP14A BASP1 CTPS1 H2AC25 SPI1 HOXB4 MITF RRM1 PRC1 IRX2 COXFA4L3 ADAP1 MAD2L1 TDG DDX5 LSM7 GMNC ENC1 LMNTD1 H2BC14 NUP205 PLAC8 EYA1 SPDL1 RFC5 DACH1 SYNE1 ZRANB3 NUSAP1 CHEK2 HES6 NR4A2 SAP30 HDAC5 RAN ERH H2AX EXOSC7 MAFB NOP56 MGMT ATF7IP BUB1 PLK1 RPL6 NABP1 MLIP VAV1 BUB1B HIF1A ZNF616 CAPG NFIX ATF3 PELO DYRK1B RCAN1 ZMAT3 FOXR2 PHF1 NAV2 THYN1 RRM2 TEF NEK6 SMARCA2 FHL5 KLF2 MMS22L TET1 ZDHHC1 MCM6 SPATA31F1 ASF1B CALCOCO1 FOXJ2 NOCT GADD45G ZNF385A RBL1 PLK3 BATF3 NCAPD2 KLF15 KIF11 MCM5 CCNA2 TRPS1 ESCO2 BRINP1 PRDM8 AMMECR1 TOX3 H2BC6 H2BC3 IFI16 THRA CHURC1 KIF15 ZFHX3 H2AC11 MUSTN1 TYMS FGR BHLHE40 SOX13 KNL1 MKI67 MSRB1 EBF1 NDC80 ZWILCH FOXA1 CCNG1 MECOM AURKB DCK MAPKAPK3 CIB1 KLF7 NCOA4 SYNE2 RAVER2 TLE2 NCAPG RARG POLE2 PNP IRF7 ASCL1 HMBOX1 PSMB6 SPEN CLIC1 MYC CENPE HTATIP2 PRICKLE1 DBF4 AIF1 H2AC14 TPX2 MYOF R3HDM2 H4C6 TACC3 SOX11 FYB1 JUNB TAF1D ATF7 CHAF1B INTS6L KHDRBS3 KLF12 RNF144A

Column: aging-13-203039-s005.xlsx-extra_space-Symbol
Caption: Kruppel-like factor 12 (KLF12), and Kruppel-like factor 15 (KLF15) showed in Figure 1C and **Supplementary Table 4**
Genes (138): PRSS22 MMP14 TIMP1 MMP19 IL1B CYTL1 THBS3 SLAMF9 SMPDL3B PGF CCN3 FAM20C FLT3LG THBS1 MMP8 MMP3 LAMA3 AOAH TNFSF14 CCL3L3 LTBP4 PLAU MMP15 ADAMTS10 VCAN PRR12 CXCL17 LIPF C1QB TF EMILIN2 LGALS1 C1QA LTF DRC1 MUC5B APOC2 PF4 PDGFC NPFF XCL1 BMPER LGALS12 MMP12 SERPINE1 F13A1 GREM2 PAPPA LGALS3 DLL4 MMP13 LAMA1 MYH14 TNXB PI16 ADAMTS4 LCN2 PLD4 IGFBP6 TNFAIP2 GRN HMCN1 MAMDC2 PRSS8 APOE KITLG TMCC2 HECW2 MTUS1 GSN EREG LIF HBEGF TGFBI MYDGF ACRBP LRG1 CFAP57 C1QC BPIFB1 PLA1A NPC2 TNC CFP SLAMF8 GREM1 GDF3 ECM2 BMP6 RETN CXCL13 CXCL16 PSAP CCN4 CFD CCL2 CFI TNFSF18 MIF COL5A1 CXCL10 CPXM1 TFF2 IL1RN IGFBP3 IL6 SPP1 FGG COL5A2 CYRIB INHBA ISG15 VWF VEGFA FST TNF IGF1 CRISP1 INSL6 COLQ EDIL3 AREG ADM PLA2G7 FN1 FJX1 DDHD1 PLAT COL8A1 CHAD LAMC2 GLIPR1 CMTM7 SERPINA3 CFB PCOLCE2 FGF1 MMP28

Column: aging-13-203039-s005.xlsx-cytoplasm-Symbol
Caption: Kruppel-like factor 12 (KLF12), and Kruppel-like factor 15 (KLF15) showed in Figure 1C and **Supplementary Table 4**
Genes (443): FSCN1 CORO2A ESYT1 MCC ACOD1 DYNLT4 CFAP74 ACP2 PLK4 PSMD2 MGAT4A B4GALT6 TMTC2 CARD19 PREX2 KANK3 S100A9 AKR1B10 SLN ATP6V1E1 UNC93B1 CRISPLD2 PTGS1 PPP1R13B PIK3R5 SLC5A12 COLGALT2 ATP6V1C2 CTSD TK1 ARHGDIB LZTS2 MYL4 ADAP2 SLC37A2 METRNL GALNS NECAP2 NUS1 ZDHHC14 GUCY1A1 MELK ST3GAL4 FUCA1 RNF128 RAB8B CTSB MYO5A HCK DNAJC15 PDK2 PIK3CD DHRS9 DENND3 SGIP1 BLVRB ATP2A3 ARG2 RASGEF1A PLEK ARG1 CEP70 CTSH MTCL1 SGPL1 MYO1F PSMB5 ATP6V1C1 PLIN3 FERMT3 TMTC1 MTHFD1L CYP4F8 S100B PFKL INMT RGS9 CKAP4 KIAA1217 RAB32 ACSL1 CORO1B RGS6 TMEM258 STARD13 CEMIP AKR1A1 ADSS1 TAOK2 RGS4 RAB7B RPL10 NPL TBC1D30 GLRX TBC1D2 HEBP1 PLCL2 MCUB TNNI3 RRAD TNIP3 CIDEB MGAT3 GNPDA1 MCTP1 SH3PXD2A GSTM5 SH3BP2 HK3 SOCS3 PTPN6 TXLNB PDE1B TTF2 ARHGAP19 FUNDC2 SSR4 TMT1A SH3BGRL AP2S1 B3GNT7 PTGES SH3PXD2B AMD1 S100A4 MTHFD2 RPS27L PRDX5 PDE3A ALG8 CCT7 SNX10 DOCK6 CD177 TUBB6 RGS22 MPDU1 HYAL1 STARD9 RMDN2 OAS3 SPRY1 PSD3 MAP4K2 PLEKHO2 GLIPR2 MYO6 CHST3 STXBP6 MB B4GALT5 CH25H ARHGAP32 GM2A GSR GIMAP1 BLOC1S2 SYDE1 ICA1 GBA1 UXS1 GUCY1B1 CLU GATM CDKN2D DHX58 FDPS MCEMP1 PARVG HMGCS2 STING1 S100A6 PPP1R14A CIDEC GLCCI1 GDA COLGALT1 NARS1 CA13 DDX60 GLA PGK1 LIPA CYBB STARD8 RBPMS RPL7A CTSK CA3 LPCAT2 RENBP TUBG1 CYTH4 RILPL2 MAPK10 HYDIN CYP2E1 FMO2 NTPCR FHDC1 CHST1 RABL2A TOMM20 RPS12 AXIN2 DDO FAM162A CKMT2 HMOX1 ARAP3 PHACTR1 GARS1 FMO1 EIF5A2 WSB2 PRKCE LIMCH1 PRKD2 ATOX1 DIXDC1 KYNU MID2 TTLL6 CMBL MAT2A DESI2 DDIAS ARHGEF15 DNAJC12 PKM MALT1 KIF23 RIN2 LPL GPX1 GNPTAB CKB RPS10 ARL6IP5 OAS2 ATP6V1B1 CDKN3 CLIC5 SAT1 BIRC5 ZBP1 FAU MYLK CNDP2 GEN1 CKAP2 PREX1 COTL1 FIBIN PBK DGKH TUBA1C APOBEC1 PIK3CG CLEC14A SPC25 SLC25A42 UCHL1 CTSA MAPK13 CES1 CEP112 SORBS3 PPIC OSBPL6 CASP3 S100A10 COX5A ARHGAP11A C19orf12 IKBKE TMEM106A UQCRB RSAD2 PDE5A RNF180 CSTB SYT11 ARAP2 CNN1 CYP2F1 EXT1 BCL2A1 SNX5 SLC15A3 ECT2 SRXN1 DNAH10 ACTC1 CEP85L FABP5 PIK3AP1 CTSS PGD MMP27 PDE8B TALDO1 PSMD10 IRS1 MICOS13 DSE UBE2C PPP1R14B RBM3 FMO3 CHST8 RPS2 ATP6V0D2 CTSZ BAX TMEM192 AOPEP LACC1 MYO5C PLCB4 PPA1 NCF4 DNAI3 PSMD8 PLA2G15 DTX3 MAN2B1 LIMS2 DIAPH3 ACSS1 FBXL12 PSTPIP1 KRT18 PDCD6 SH2B2 RNF149 PLCG2 BCL10 TMC5 CCDC88C RAB3IL1 TSPO COX4I1 DOCK9 RACGAP1 CTSE GTSE1 TNNT2 KRT8 HPGD STPG1 PLEKHG5 PSAT1 EEF1E1 AP1S1 NUDCD2 NCF2 FNIP2 DEPTOR PIM1 ARPC3 HPGDS NCF1 SEPTIN10 PPM1L ANLN MYH6 ALDH1B1 ARHGAP25 WAS CYP7B1 S100A8 CYP1A1 KIF20A COX6A2 MFSD12 IRAK4 HK2 ANKRD37 MPEG1 BEX3 APRT CTSV MLKL HEXA SHC4 DPP7 IER3 MBOAT1 UQCRQ HPRT1 CYS1 DNAJC19 MS4A4A LGMN PSRC1 SNX1 LPXN PGM1 NOSTRIN TNRC6B CCNB2 NAGLU CASQ2 PIP4K2A SDHAF4 RGS16 LCP2 DERA SKAP2 PLD3 OAS1 MYO7A CYBA HACD4 TIPE2 HEXB NAIP MBLAC2 HYKK ATAT1 TMOD1 ALDH1A1 CYP4B1 NAA80 POR INPP5D GUSB RNF19B IFI30 SEPHS2 PCLO TKT RPSA ARRB2 PYGL CYTH3 SESN2 MYL7 CIP2A CHMP4B DHRS1

Column: aging-13-203039-s005.xlsx-Transc_reg-Symbol
Caption: Kruppel-like factor 12 (KLF12), and Kruppel-like factor 15 (KLF15) showed in Figure 1C and **Supplementary Table 4**
Genes (83): FOXJ2 NCOA4 CHURC1 JUNB PHF1 ZNF616 DEPDC1 EBF1 HMBOX1 TRPS1 FOXA1 FOSL1 SAP30 MLIP DACH1 KLF12 KLF7 TBX2 MYB ZNF705A IRX2 KLF15 BATF3 IRF7 TBX3 ATF7 ATF3 ZBTB4 CALCOCO1 H2AX IFI16 MECOM RBL1 SPI1 IRF8 MAFB ASCL1 ATF7IP BASP1 AFF3 EGR2 KLF2 TFDP1 PCBD1 HIF1A HTATIP2 SOX13 ZNF319 LITAF VAV1 TEF PRDM8 SMAD6 FOXR2 FHL5 NFIX ZBTB20 PRDM6 TCF19 PLAGL1 TFEC ZFHX3 NFIA HDAC5 NOCT NFKBIE BHLHE40 GATA2 TLE2 EPAS1 FOXF1 E2F8 SOX11 HOXB4 MAML3 HES6 CCND1 RUNX1T1 SPEN MYC SMARCA2 SIX5 MITF
